Paper: PMC3671715
Source: Rummagene, which extracts columns of genes from supplementary tables. Genes are given as human symbols even where the study used another organism, and not in the table's order.

Column: ISRN.OTOLARYNGOLOGY2012-797619.nxml--Systematic_name
Caption: by the treatment of HNSCC cells with EGF as observed by cDNA microarray analysis (**Table 2**)  Regulation of gene expression of tumor-related genes by epidermal growth factor (EGF)RowSpanEmptyMMP1VimentinTIMP3IGFBP3BRAK
Genes (15): CXCL1, CXCL10, CXCL11, CXCL12, CXCL13, CXCL14, CXCL16, CXCL2, CXCL3, CXCL5, CXCL6, CXCL8, CXCL9, PF4, PPBP

Column: ISRN.OTOLARYNGOLOGY2012-797619.pdf-0-Unnamed_0
Genes (18): CXCL1, CXCL10, CXCL11, CXCL12, CXCL13, CXCL14, CXCL16, CXCL2, CXCL3, CXCL5, CXCL6, CXCL8, CXCL9, IGFBP3, MMP1, PF4, PPBP, TIMP3
